Paper: PMC6395498
Gene lists read by software from the paper's tables and supplementary files (Rummagene). Names were converted to human gene symbols, whatever the organism studied; row order is not kept.

Column: v1.xml-Table_1-Gene
Genes (18): ATP6V0A1, ATP6V0A2, ATP6V0B, ATP6V0C, ATP6V0D1, ATP6V0E1, ATP6V1A, ATP6V1B2, ATP6V1C1, ATP6V1C2, ATP6V1D, ATP6V1E1, ATP6V1F, ATP6V1G1, ATP6V1G2, ATP6V1H, VMA12, VMA22
